Paper: PMC13556064
Source: Rummagene, which extracts columns of genes from supplementary tables. Genes are given as human symbols even where the study used another organism, and not in the table's order.

Column: 12964_2026_3028_MOESM2_ESM.xlsx-FLAG-DDA1-Unnamed_2
Genes (723): AAGAB, AAMP, AAR2, ABCC1, ABHD12, ABI1, ABR, ACAA2, ACAD9, ACADVL, ACOT1, ADAM7, ADGRB1, ADPRS, AFG2B, AFP, AGFG1, AGK, AGPS, AIP, AIRIM, AKAP1, AKT1S1, ALDH1A2, ALG8, AMBRA1, AMPD2, AMPH, ANAPC13, ANKRD13A, ANKRD17, ANXA1, AP1S1, AP3D1, APOA1, AQR, ARF5, ARFGAP1, ARFGEF1, ARFIP1, ARIH2, ARL2BP, ARL5A, ARMC8, ARMCX3, ARPC5, ARPC5L, ASCC2, ASF1A, ASH2L, ATAD1, ATAD3A, ATF1, ATP2B1, ATPAF1, ATXN2L, BAG1, BAG2, BAG3, BAG4, BAG5, BAX, BCAT2, BIN1, BKGD, BORA, BPNT2, BRK1, BROX, BTAF1, BUD23, C19orf25, C4A, CADM1, CALCOCO1, CALM1, CALR, CAMK2B, CAMSAP3, CAP1, CASP3, CBX1, CD99, CDC123, CDC23, CDC26, CDC27, CDC45, CDC6, CDK11A, CDK2, CDK5RAP3, CDK6, CEP170, CEP97, CERT1, CFL1, CFL2, CGGBP1, CHCHD3, CHERP, CIAO1, CKAP2, CKAP4, CLGN, CLINT1, CLPTM1, CMAS, CNDP2, CNN2, CNOT10, CNOT12, CNOT7, CNP, COA3, COA7, COG4, COG6, COG8, COMMD3, COMT, COPG2, COPS7B, COQ8A, CORO1B, COTL1, COX20, CPSF7, CPT1A, CRBN, CRTAP, CRYZL1, CSNK1A1, CSNK1E, CST1, CSTF2, CTH, CTNNA1, CTNNBL1, CUL4A, CYB5A, CYB5R1, CYP20A1, CYP51A1, CZIB, DAZAP1, DBNL, DCAF12, DCAF15, DCAF16, DCAF17, DCAF4, DCAF5, DCAF6, DCAF8, DCP1A, DDA1, DDB1, DDB2, DDRGK1, DET1, DHPS, DHRS7B, DHX30, DHX36, DIABLO, DLG1, DLGAP5, DNAAF10, DNAJB4, DNAJC10, DNAJC11, DNAJC13, DNAJC19, DNAJC3, DNASE2, DNMT1, DNPEP, DOCK7, DOHH, DPYSL5, DRAP1, DST, DYNC1I2, DYNC1LI2, E2F6, ECHS1, ECPAS, EEA1, EFCAB5, EIF1, EIF1AD, EIF2B2, EIF2B4, EIF4EBP2, EIF5A, EIPR1, ELP2, ELP3, EMC10, EMC3, ENY2, EPS15L1, ERCC8, EWSR1, EXOC2, EXOC3, EXOC7, EXOSC4, EXOSC6, EXOSC7, EXOSC8, FADD, FAM114A2, FAM120A, FAM162A, FAM177A1, FAM76A, FANCD2, FASTKD5, FAU, FDX1, FERMT1, FHL3, FILIP1, FIS1, FKBP8, FKBP9, FNTA, FRYL, GAB1, GALNT2, GATAD2A, GATAD2B, GCC2, GDE1, GEMIN8, GET3, GGCX, GHITM, GIGYF2, GINS3, GINS4, GIPC1, GLG1, GLRX5, GLUD2, GMPPA, GNAI2, GNG10, GNL3, GOLIM4, GOLM1, GON7, GOPC, GORASP2, GPATCH4, GRB2, GRIPAP1, GRPEL1, GSK3B, GTF2F1, GTF3C3, GTPBP4, GYS1, H1-0, H1-4, HACL2, HAUS1, HAUS5, HAUS8, HBA1, HDX, HELLS, HGH1, HGS, HIBADH, HIBCH, HINT2, HIP1, HIRIP3, HLA-C, HLA-DPB1, HMBS, HMGN5, HNRNPC, HNRNPH3, HOMER1, HOOK3, HP, HPCAL1, HSPA6, HSPA8, HTRA2, HYPK, IDI1, IFIT2, IFT38, IFT74, IK, IKBIP, ILKAP, IMMT, IMPACT, INTS14, ITGB1, IVD, KCTD2, KEAP1, KHSRP, KIF1A, KIF4A, KLC1, KLK10, KPNA4, KPNA6, KPNA7, KRT33B, KRT34, KRT84, KRTCAP2, KTN1, LAMTOR1, LAMTOR2, LAMTOR3, LAMTOR5, LARP4, LARP4B, LARP7, LARS2, LASP1, LCN2, LIG3, LIMA1, LIMK1, LIN28B, LMAN2, LNPEP, LRP6, LSM1, LSM14B, LSM2, LSM4, LSM7, MAGEB2, MAGED1, MAP1S, MAP7D2, MAPK3, MARCHF5, MARK1, MAX, MCC, MCCC1, MCFD2, MCMBP, MDP1, MED23, MEN1, MGST1, MGST2, MICOS13, MKKS, MMAB, MOB1A, MOCS2, MON2, MORF4L1, MPC2, MPG, MRGBP, MRI1, MRPL1, MRPL14, MRPL18, MRPL22, MRPL23, MRPL33, MRPL40, MRPL46, MRPL9, MRPS11, MRPS14, MRPS18B, MRPS18C, MRPS31, MRPS5, MRPS6, MRTFA, MSH2, MSI2, MT-CYB, MT-ND4, MTX2, MXRA7, MYL11, MYO1B, MZT1, NAA10, NAA40, NAE1, NCAM1, NCAM2, NCAPD3, NCAPH, NCAPH2, NCBP2, NDUFAF3, NDUFB1, NDUFB11, NDUFB9, NDUFS4, NDUFS6, NDUFV2, NELFE, NEMF, NETO2, NHLRC2, NIFK, NKIRAS2, NOP2, NOP53, NOP58, NOP9, NPM3, NQO2, NT5DC2, NUCB1, NUDCD2, NUDT9, NUP160, NUP210, NUP85, OCRL, OGDH, OGFOD1, ORC4, ORM1, OS9, OSBPL8, OSTM1, PAAF1, PAF1, PARK7, PAXBP1, PBXIP1, PCBP2, PDCD4, PDCL, PDE6D, PDPR, PELO, PFN2, PGM3, PGP, PHAX, PHIP, PIAS4, PIK3R1, PJA1, PKLR, PKN2, PLEKHG3, PLIN3, PLK1, PLOD1, PLP2, PLS1, PM20D2, PML, PMM2, PMPCA, PMVK, PNKD, POLD1, POLE, POLE4, POLG, POLR2A, POLR2C, POLR2E, POLR2J, POLR2L, POLR3A, POLR3G, POP7, PPCDC, PPIA, PPIF, PPP1CC, PPP2R1B, PPP2R2D, PPP3R1, PPP6R1, PQBP1, PRAF2, PRCC, PRIM2, PRKAG1, PRPF38B, PRPS2, PRR4, PRRC2C, PSMD1, PSMD2, PSMD4, PSMG3, PTDSS1, PTK7, PTRHD1, PUM1, PYCR3, QKI, RAB24, RAB3GAP2, RAB4A, RAB9A, RABGGTB, RABIF, RABL6, RAD21, RAD51AP1, RAD51C, RAE1, RAMAC, RANGRF, RASGEF1B, RBBP7, RBFOX1, RBM12, RBM23, RBM25, RBM26, RBM3, RBM42, RBP1, RBPJ, RCE1, RECQL5, RFC2, RIC8A, RIDA, RIMS1, RING1, RIT1, RMND1, RNASEH2C, RNASET2, RNF114, RNF138, RNF20, ROBO1, ROCK1, RPAP3, RPL39, RPLP1, RPS10, RPS19, RPTOR, RRAS, RRBP1, RSU1, RWDD1, S100A10, SAP30BP, SARS2, SART3, SCO2, SCRN2, SDHB, SDHD, SERPINA1, SERPINA3, SERPINC1, SF3A2, SF3B4, SGPL1, SGSH, SKA1, SKIC3, SLC12A2, SLC25A12, SLC25A22, SLC27A4, SLC29A1, SLC2A1, SLC30A7, SLC35B2, SLC37A4, SLC3A2, SLC4A11, SLC4A2, SMARCC1, SMNDC1, SMU1, SNRPG, SNX12, SNX27, SNX3, SNX5, SNX6, SNX9, SON, SPATS2L, SPIN1, SPIN3, SPRED3, SQSTM1, SRPRB, SRRM1, SRSF3, SRSF4, SSR3, ST13, STAU1, STK24, STK4, STMN2, STOM, STRN4, STT3B, SUCLG2, SZRD1, TAB2, TACC3, TADA3, TAF12, TARBP2, TATDN2, TATDN3, TBC1D15, TBC1D4, TBC1D9B, TBCE, TBL1XR1, TCEAL2, TELO2, TERF2IP, TES, TFDP1, THADA, THOC5, THUMPD3, THYN1, TIMM8B, TIMM9, TIMMDC1, TMED1, TMEM161A, TMEM165, TMEM205, TMEM33, TMEM50B, TMOD3, TMTC3, TMUB1, TMX1, TOR1AIP2, TP53BP1, TP53I3, TPM1, TPMT, TRANK1, TRDN, TRIM33, TRMT112, TRPC4AP, TSLIG1, TSR1, TSSC4, TTC19, TUBA1C, TUBAL3, TUBGCP2, TUBGCP3, TULP3, TXN, TXNDC17, TXNDC5, UBAC1, UBAP2L, UBE2L3, UBE3C, UBL4A, UBQLN1, UBR7, UBTF, UFL1, UFM1, UGP2, UGT8, UNC119B, UNC80, UQCR10, UQCRB, UQCRH, UTP6, VAMP7, VDAC2, VKORC1, VRK1, WDHD1, WDR26, WDR45B, WDTC1, XRCC3, XRRA1, YBX1, YEATS4, YIPF5, YME1L1, YTHDF2, YWHAQ, YY1, ZC3H15, ZC3H18, ZC3HAV1, ZNF281, ZNF418, ZNF706, ZNG1A, ZNG1F, ZWINT

Column: 12964_2026_3028_MOESM2_ESM.xlsx-FLAG-Raptor-Unnamed_2
Genes (262): A1CF, AASDHPPT, ABLIM1, ACBD3, ACIN1, ACTL6A, AIFM1, AKAP8, AKAP8L, AKT1S1, ALDOB, ALLC, ANKHD1, ANP32E, ANXA5, APOD, ARF5, ATP5MK, ATXN2L, BAG3, BAG5, BAG6, BUB3, C2CD5, CABLES1, CACNA1D, CAD, CADPS2, CAP1, CCDC15, CCDC6, CCDC86, CDC42EP1, CDK5, CEP170, CHCHD2, CHCHD3, CHLSN, CHORDC1, CHP1, CLASRP, CLRN1, COA7, COX5B, CPLX3, CTSB, CYB5B, DAD1, DDA1, DDT, DDX6, DENR, DNAJB1, DNAJB12, DNAJB6, DNAJC7, DNAJC9, EDC3, EEF1E1, EEF2K, EFHD2, EIF4E, EIF4EBP1, EIF4EBP2, EIF4H, EMD, EML4, ENAH, ESCO1, EXOSC2, FABP5, FAM111B, FAM162A, FAXDC2, FHAD1, FIBP, FKBP10, FN3KRP, GHITM, GLO1, GNG12, GOLGA2, GPBP1L1, GPKOW, GRN, GSC2, GSR, H1-4, HACD3, HAX1, HDGF, HSPA4L, HTATSF1, IGF2BP3, IKBIP, ILDR1, ING5, IRS4, ITGAE, JPT1, JPT2, KIR3DS1, KPNA2, KPNA3, KPNB1, KRT6B, LAMTOR1, LAMTOR2, LAMTOR3, LAMTOR4, LAMTOR5, LANCL2, LEO1, LIN7C, LRRC59, LSM1, LSM8, MAN1A1, MAN2C1, MANF, MAP7, MAP7D3, MAPK1, MARCKSL1, MGME1, MLEC, MLF2, MOB1A, MRPL14, MRPL19, MRPL48, MRPL58, MRPS7, MTHFD2, MTPN, MZT2A, NAP1L5, NDUFA8, NDUFAF3, NDUFS2, NDUFS8, NEU2, NEURL4, NOP16, NTPCR, NUDC, NUDT5, NUFIP2, OCIAD1, PBDC1, PBXIP1, PDCD10, PEX5L, PFDN4, PFDN5, PFDN6, PFN2, PGAM2, PGRMC2, PHACTR4, PHAX, PIH1D1, PITHD1, PKIG, PNP, POLDIP2, POLE4, POLR1D, POLR2J3, PPIL1, PPIL4, PPM1D, PPP3R1, PRRC2B, PSMB1, PSMB2, PSMD10, PUM1, PUS10, QPCTL, QTRT1, RAP1GAP, RASIP1, RBBP6, RBBP7, RBM14, RNF126, ROCK1, RPA3, RPIA, RPL10, RPL37A, RPS27L, RRAGA, RRAGC, RRAGD, RRBP1, SCAF8, SCOC, SDF2, SDF2L1, SDF4, SDHA, SDR9C7, SEC61B, SELENOF, SGTA, SH3GL2, SHROOM3, SLC16A6, SLC9C1, SNAP23, SNAP29, SNAPIN, SNX25, SNX9, SOBP, SOD1, SP1, SPDL1, SPG11, SPRR1A, SPRR2B, SSNA1, STAU1, STMN1, STRAP, TAF10, TAS2R1, TCEAL4, TECR, TFAM, TGM2, TIMM13, TIMM8A, TMA16, TMEM43, TNRC6B, TRIR, TUBA1A, TUBB8, TXLNA, TXNDC5, U2AF1L4, UBA52, UBALD2, UBQLN1, UNK, UPF1, UQCRC1, UQCRH, VAPB, VDAC1, VDAC2, XRN1, YEATS4, YTHDF1, ZEB1, ZMYM2, ZNF512B, ZNF705A, ZNF84

Column: 12964_2026_3028_MOESM2_ESM.xlsx-U118-MG_-aa_VS_aa-Unnamed_8
Genes (1324): AAGAB, AAK1, ABCA1, ABCC4, ABCF1, ABI1, ABI2, ABL1, ABLIM1, ABLIM2, ABLIM3, ABRAXAS2, ACACA, ACAP2, ACBD3, ACBD5, ACIN1, ACSS2, ACTN1, ACTN4, ADCY8, ADD1, ADD3, ADGRG1, ADNP, ADSL, AFDN, AGGF1, AHCTF1, AHCYL1, AHDC1, AHNAK, AHNAK2, AKAP11, AKAP12, AKAP13, AKAP8, AKAP8L, AKT1, AKT1S1, ALKBH5, ALS2, ALYREF, AMOTL1, AMOTL2, AMPD2, ANAPC1, ANAPC2, ANK1, ANK2, ANKRD11, ANKRD12, ANKRD34A, ANLN, ANXA1, AP3D1, APBB2, APC, API5, AQR, ARFGAP2, ARFGAP3, ARFGEF2, ARHGAP1, ARHGAP11A, ARHGAP17, ARHGAP18, ARHGAP21, ARHGAP23, ARHGAP29, ARHGAP31, ARHGAP35, ARHGAP39, ARHGEF11, ARHGEF17, ARHGEF2, ARHGEF26, ARHGEF28, ARHGEF40, ARID1A, ARID3A, ARID4A, ARID4B, ARID5A, ARK2N, ARL6IP4, ASAP1, ASH2L, ATAD2, ATF7, ATF7IP, ATG2A, ATG2B, ATG9A, ATN1, ATP2B2, ATR, ATRX, ATXN2L, BABAM1, BACC1, BAG3, BAHD1, BAP1, BAZ2A, BBX, BCAR1, BCL10, BCL6, BCL7B, BCL7C, BCL9, BCL9L, BCLAF1, BCR, BICC1, BICD2, BIN1, BLOC1S3, BMI1, BMP2K, BMS1, BNIP3L, BOD1L1, BOP1, BORCS6, BPNT2, BRAP, BRCA1, BRD2, BRD8, BRIP1, BRPF3, BTBD9, C14orf93, C17orf75, C1QBP, C1orf198, C1orf35, C2CD5, C6, CAD, CAMK2D, CAPZB, CARMIL2, CASC3, CASKIN2, CAST, CAVIN3, CBARP, CBLL1, CBX1, CBX3, CBX5, CBX6, CCAR2, CCDC6, CCDC82, CCDC88A, CCDC97, CCSER2, CD2AP, CD44, CDC23, CDC40, CDC42BPA, CDC42EP4, CDC5L, CDCA7L, CDK11A, CDK12, CDK13, CDK14, CDK16, CDV3, CEBPB, CELF1, CENPF, CENPL, CENPT, CENPU, CEP170, CEP170B, CEP250, CEP43, CEP89, CERS2, CERT1, CFDP1, CHAF1A, CHAF1B, CHAMP1, CHCHD4, CHD1, CHD4, CHD8, CHD9, CHERP, CHMP2B, CIAPIN1, CIC, CIT, CKAP5, CLASP1, CLASRP, CLCN3, CLK2, CLK3, CLMN, CLN3, CLN6, CLSPN, CMIP, CMTR1, CNKSR2, CNOT1, CNOT12, CNOT2, CNPY2, CNPY4, COBLL1, COPB2, COPG1, COPRS, CPAP, CPNE7, CPSF2, CPSF3, CPSF6, CREBBP, CRIP2, CRK, CRTC2, CRYBG1, CRYBG3, CSDE1, CSNK1D, CSPP1, CSTF3, CTDP1, CTDSP2, CTIF, CTNNB1, CTNND1, CTPS1, CTPS2, CTTN, CUL4B, CUL7, CUX1, CWC25, CYBRD1, DAXX, DBNL, DCAF10, DCAF5, DCAF6, DCLK1, DCP1B, DCTPP1, DDA1, DDB2, DDHD1, DDX10, DDX18, DDX20, DDX21, DDX24, DDX3X, DDX41, DDX42, DDX46, DDX51, DEK, DENND2A, DENND2B, DENND4A, DENND4C, DGCR8, DHX16, DHX34, DIDO1, DKC1, DLC1, DLG5, DLGAP4, DMWD, DNAJA1, DNAJC1, DNAJC9, DNER, DNM2, DNTTIP2, DOCK10, DOCK7, DOP1B, DPF2, DPYSL3, DSN1, DST, DTD1, DTNA, DUS3L, DUT, DYNC1I2, DYNC1LI2, EAF1, EAPP, EDC4, EEF1AKMT1, EEF1B2, EEF1D, EEPD1, EFCAB5, EFHD2, EFNB2, EFTUD2, EGFR, EGLN1, EHBP1, EIF2A, EIF3A, EIF3B, EIF3CL, EIF3D, EIF3J, EIF4B, EIF4EBP1, EIF4ENIF1, EIF4G1, EIF5, EIF5B, ELAC2, ELF2, ELL, ELOA, ELP1, EMD, EME1, EML3, EML4, EPB41, EPHA2, EPN1, EPN2, EPRS1, EPS15L1, EPS8, ERBIN, ERCC5, ERCC6L, ERF, ERRFI1, ESF1, ESS2, ESYT1, ESYT2, ETV6, EVA1B, EXO1, EXOC1, EXOC4, EYA4, EZH2, F2R, F5, FAAP100, FAM117A, FAM120A, FAM174C, FAM219A, FAM53B, FASN, FCHO2, FERMT1, FGD3, FHL2, FIP1L1, FKBP10, FKBP15, FKBP4, FKBP8, FLNA, FLNB, FLNC, FNBP1, FNBP4, FNDC1, FNTA, FOSL2, FOXC2, FOXK1, FOXM1, FOXP1, FOXP4, FRMD3, FRMD4A, FRMD6, FRS2, FRYL, FTSJ3, FXR1, G3BP2, GAK, GAL3ST2, GAPDH, GAPVD1, GATAD2A, GATAD2B, GBF1, GCFC2, GEMIN8, GINS4, GIT1, GJA1, GLCCI1, GLRX3, GNAT2, GNL2, GNL3L, GOLGA3, GOLGA4, GOLM2, GOLPH3, GORASP1, GOT1, GPALPP1, GPATCH8, GPN1, GPRIN1, GSE1, GSPT2, GTF2E1, GTF2F1, GTF2I, GTF3C1, GTPBP4, GYS1, H1-2, H1-5, H2AX, HACE1, HAUS6, HBP1, HDAC1, HDAC4, HDAC7, HDGF, HDGFL2, HDLBP, HEATR6, HECTD1, HELZ2, HERC1, HERC2, HEXIM1, HIC1, HIRIP3, HIVEP2, HIVEP3, HLA-B, HMGA1, HMGA2, HNRNPA1, HNRNPA1L2, HNRNPA2B1, HNRNPC, HNRNPD, HNRNPK, HNRNPL, HNRNPM, HNRNPUL2, HOMER3, HPCA, HSD17B4, HSF1, HSP90AA1, HSP90AB1, HSP90B1, HSPA1B, HSPA8, HTATSF1, HUWE1, HYCC2, ICE1, ICE2, IFI16, IFT38, IK, ILF3, IMMT, IMPDH2, INCENP, INF2, ING5, INPP5F, INSYN2B, INTS10, INTS13, IPO7, IQSEC2, IRF2BP2, IRF2BPL, IRS1, IRS2, ITGB1, ITPRID2, ITSN1, IWS1, JADE2, JMJD1C, JMJD6, JPT1, JUND, KANK2, KAT6A, KAT7, KCNH7, KCNMA1, KCTD12, KDM1A, KDM2A, KDM3B, KIAA0930, KIAA1143, KIAA1671, KIF1C, KIF20B, KIF21A, KIF22, KIF4A, KIF5C, KLF12, KLF3, KLHL13, KMT2A, KMT2C, KMT2D, KPNA2, KRCC1, KRI1, L3HYPDH, L3MBTL3, LARP1, LARP4, LARP4B, LARP7, LCORL, LEO1, LIG3, LIMA1, LIMD1, LIMK1, LIN37, LMBRD1, LMNA, LMNB2, LMO7, LNPEP, LPIN1, LRBA, LRCH1, LRCH3, LRCH4, LRP1, LRP12, LRPAP1, LRPPRC, LRRFIP1, LRRFIP2, LRWD1, LSG1, LSM14A, LTO1, LUC7L3, LZTS2, MACF1, MADD, MAP1A, MAP1B, MAP1S, MAP2, MAP3K2, MAP3K20, MAP3K4, MAP3K7, MAP3K9, MAP4, MAP7D1, MAP9, MAPK6, MAPRE1, MARCKS, MAST2, MAST3, MAST4, MATR3, MAZ, MBD2, MBD6, MBOAT7, MCM2, MCM3, MCM5, MCM9, MCMBP, MDC1, MDN1, MECP2, MED14, MED15, MEF2A, MEF2D, MEPCE, MEX3C, MFAP1, MGA, MIA3, MICAL3, MICALL1, MICALL2, MIDEAS, MIER1, MIER2, MINK1, MIOS, MIS18BP1, MKI67, MKRN2, MLLT1, MLPH, MOB1A, MPDZ, MPHOSPH10, MPHOSPH6, MPRIP, MPZL1, MROH6, MRPS16, MRTO4, MSH6, MSL3, MTBP, MTCL1, MTDH, MTM1, MYBBP1A, MYCBP2, MYO10, MYO18A, MYO5A, MYO9A, MYO9B, MYPN, N4BP2, NAA10, NAA80, NACA, NAP1L4, NASP, NAV1, NAV3, NBAS, NBN, NCAPD2, NCAPD3, NCAPG, NCAPH, NCBP1, NCK1, NCOA2, NCOR1, NCOR2, NDEL1, NDRG1, NDRG3, NECAP1, NEDD4L, NELFA, NES, NF1, NFAT5, NFATC2, NFIC, NFIX, NFKBIE, NFRKB, NFX1, NHS, NHSL1, NHSL3, NIN, NIPBL, NISCH, NKTR, NMNAT1, NOAZFP, NOC3L, NOL12, NOL8, NOLC1, NOP14, NOP56, NOP58, NPC1, NPM1, NPM3, NRBP1, NRF1, NSD1, NSL1, NSMAF, NSUN2, NUCB1, NUCKS1, NUCLEOLIN, NUFIP2, NUMA1, NUMB, NUP153, NUP214, NUP58, NUP62, NUP98, OBI1, OFD1, OGFR, ORAI1, OSBP, OSBPL11, OSBPL9, OSTF1, OTUD3, OTUD4, OXR1, P3H1, PABIR1, PABIR2, PABPC4, PACSIN2, PACSIN3, PAICS, PAK1, PAK2, PAK4, PANK4, PAPOLA, PARD3B, PARN, PARP1, PARVA, PATL1, PATZ1, PBRM1, PCBP2, PCDH18, PCDH7, PCDHGC3, PCF11, PCM1, PCNT, PCNX3, PDAP1, PDCL, PDE3A, PDGFRA, PDHA1, PDHA2, PDLIM4, PDLIM5, PDLIM7, PDS5A, PDS5B, PEA15, PEAK1, PELO, PELP1, PEX14, PGRMC2, PHACTR2, PHACTR4, PHAX, PHC2, PHETA1, PHF10, PHF12, PHF14, PHF20L1, PHF8, PHKA2, PHLDB1, PHLPP2, PHRF1, PI4KB, PIEZO1, PIK3R4, PINX1, PIP4K2B, PITPNC1, PKM, PKMYT1, PLCB3, PLCD1, PLEC, PLEKHA2, PLEKHA4, PLEKHA5, PLEKHF2, PLEKHG2, PLEKHN1, PLEKHO2, PLIN3, PML, PNISR, PNN, PNPLA6, PNPT1, POGZ, POLD3, POLE4, POLR1A, POLR1G, POLR2A, POM121, POM121C, POTEJ, POU2F1, PPFIBP1, PPIG, PPP1R11, PPP1R12A, PPP1R12C, PPP1R13B, PPP1R13L, PPP1R2, PPP1R37, PPP1R7, PPP3CB, PPP4R3A, PPP4R3B, PPP6R1, PPP6R3, PRAG1, PRCC, PRDM2, PREX1, PRICKLE2, PRKAB2, PRKACG, PRKAR1B, PRKCE, PRKD2, PRKDC, PRMT3, PRP4K, PRPF31, PRPF38A, PRPF40A, PRPSAP2, PRRC2A, PRRC2B, PRRC2C, PRRX1, PRUNE2, PSD3, PSEN2, PSIP1, PSMA6, PSMF1, PTDSS1, PTGES3, PTOV1, PTPN1, PTPN12, PTPN14, PTPN22, PTPN23, PTPRZ1, PURB, PUS1, PXN, PYGL, R3HDM1, RAB11FIP5, RAB3GAP1, RABGAP1L, RABL6, RACGAP1, RAD23A, RAD23B, RAD54L2, RAD9A, RAF1, RAI1, RAI14, RALGAPA2, RALGPS2, RALY, RANBP1, RANBP2, RANBP3, RANGAP1, RAPGEF1, RAPH1, RASAL2, RB1, RBBP6, RBBP8, RBM10, RBM12B, RBM14, RBM15B, RBM17, RBM25, RBM26, RBM33, RBM39, RBM7, RBMX, RC3H1, RCC2, RCOR3, RECQL, RELCH, REPS1, RETREG2, RETREG3, RGCC, RGPD6, RGS3, RIC8A, RICTOR, RIF1, RIMS2, RIN1, RIN2, RING1, RMDN3, RNF113A, RNF181, RNF19B, RNF20, RNF213, RNF214, RNF216, RNF39, RNF6, RNFT2, RNH1, ROCK1, ROCK2, RPAP3, RPL12, RPL21, RPL3, RPL38, RPL7L1, RPLP0, RPLP2, RPRD2, RPS11, RPS13, RPS14, RPS27, RPS27L, RPS6KA1, RPS6KA3, RPS6KA6, RPS6KB1, RPSA, RPTOR, RRAS2, RREB1, RRP15, RRP8, RSF1, RSRC2, RTN1, RTN4, RUNX1, RUNX2, RUSC2, RYBP, SACK1C, SAFB, SAFB2, SAMD1, SAP30BP, SARAF, SART1, SART3, SASH1, SCAF1, SCAF11, SCAMP4, SCAP, SCRIB, SDC2, SEC14L1, SEC16A, SEC31A, SEPTIN9, SERBP1, SETD1B, SETD2, SF3B1, SF3B2, SFSWAP, SH2B1, SH2B3, SH2D4A, SH3BP5, SH3KBP1, SH3PXD2A, SH3RF1, SH3RF3, SHCBP1, SIRT1, SIRT2, SKA1, SKA3, SLBP, SLC15A4, SLC23A2, SLC30A6, SLC38A12, SLC39A3, SLC49A4, SLC4A2, SLC5A6, SLC6A15, SLF2, SLK, SLTM, SMARCA2, SMARCA4, SMARCAD1, SMC4, SMG8, SMG9, SMN2, SMTN, SND1, SNRNP70, SNTB1, SNTB2, SNW1, SNX1, SNX12, SNX29, SNX30, SNX33, SNX9, SON, SORBS1, SOS1, SP1, SP100, SPAG9, SPAST, SPATS2L, SPECC1, SPEN, SPINDOC, SPIRE1, SPOCD1, SPP1, SPTBN1, SPTY2D1, SQSTM1, SRCAP, SRF, SRGAP1, SRP72, SRPK1, SRPK2, SRRM1, SRRM2, SRSF10, SRSF5, SRSF6, SRSF9, SSR1, SSRP1, STAG1, STARD10, STC2, STIM1, STIM2, STIP1, STK10, STK24, STRAP, STRBP, STRN4, STT3B, STX4, STX7, STXBP5, SUB1, SUDS3, SUPT5H, SUPT6H, SURF6, SV2A, SYNCRIP, SYNJ1, SYNPO, SYNRG, SYTL2, SZT2, TACC2, TAF11L9, TAF15, TAF3, TAF6, TANC1, TASOR, TASOR2, TBC1D10A, TBC1D23, TBC1D4, TBC1D5, TBC1D9B, TBK1, TCEAL3, TCERG1, TCF20, TCIRG1, TCOF1, TDP1, TEAD1, TERF2IP, TEX264, TFE3, TFG, TGOLN2, TGS1, THRAP3, THUMPD1, TICRR, TJP1, TJP2, TLE1, TLE3, TLE4, TLK2, TLN1, TMC7, TMEM102, TMEM115, TMEM123, TMEM131, TMEM44, TMEM45A, TMEM87B, TMF1, TMPO, TNIP1, TNIP2, TNRC18, TNRC6A, TNRC6C, TNS1, TOM1L1, TOP1, TOP2A, TOP2B, TOPBP1, TOPORS, TOR1AIP1, TOX4, TP53BP1, TPD52L2, TPR, TRA2A, TRA2B, TRAF2, TRAM1, TRAPPC12, TRAPPC8, TRERF1, TRIM24, TRIM28, TRIM33, TRIM56, TRIO, TRIP11, TRIP12, TRMT2A, TSC1, TSC2, TSHZ3, TSLIG2, TSR3, TTC28, TTF1, TTLL12, TUBA4A, TUBB, TUBB4B, TUBGCP3, TUT7, TWF1, UBAP2L, UBE2E3, UBE2Z, UBE4B, UBQLN1, UBR2, UBR4, UBR5, UBXN8, UIMC1, ULK1, UMODL1, URI1, USE1, USO1, USP1, USP10, USP11, USP15, USP16, USP20, USP36, USP4, USP40, USP42, USP47, USP9X, UTP18, UTP3, VAMP4, VANGL1, VASP, VCL, VCP, VCPIP1, VEZF1, VIM, VIRMA, VLDLR, VPS13D, VPS50, VRK3, VTA1, WAC, WAPL, WASHC2A, WASHC2C, WASHC3, WASL, WBP11, WDFY3, WDR26, WDR33, WDR62, WDR77, WDTC1, WHAMM, WIPF1, WIZ, WNK1, WRAP53, WRNIP1, WTAP, WWOX, WWTR1, XPC, XPO1, XRCC1, XRCC4, XRN2, YAP1, YBX3, YJU2B, YTHDC2, YTHDF1, ZBTB1, ZBTB21, ZBTB7A, ZC3H11A, ZC3H11B, ZC3H12C, ZC3H13, ZC3H14, ZC3H18, ZC3H4, ZC3HC1, ZCCHC24, ZCCHC8, ZDHHC5, ZDHHC8, ZEB1, ZEB2, ZFAND5, ZFC3H1, ZFP36L1, ZFP36L2, ZHX1, ZHX3, ZMYND8, ZNF143, ZNF185, ZNF197, ZNF280C, ZNF281, ZNF316, ZNF358, ZNF462, ZNF503, ZNF532, ZNF592, ZNF593, ZNF608, ZNF638, ZNF687, ZNF777, ZNF787, ZNF830, ZRANB2, ZSWIM8, ZZZ3

Column: 12964_2026_3028_MOESM2_ESM.xlsx-U118-MG_aa_VS_aa_Torin1-Unnamed_8
Genes (1436): AAK1, ABCC1, ABCF1, ABL1, ABLIM1, ABLIM3, ABTB2, ACACA, ACBD3, ACIN1, ACTA2, ACTN1, ACTN4, ADAM22, ADAR, ADAT3, ADD1, ADD3, AEBP2, AFAP1, AFDN, AFF4, AFG2A, AHCTF1, AHCYL1, AHDC1, AHNAK, AHNAK2, AIP, AKAP10, AKAP11, AKAP12, AKAP13, AKAP8, AKAP8L, AKAP9, AKT1, AKT1S1, AKT3, ALKBH5, ALS2, ALYREF, AMFR, ANAPC1, ANAPC2, ANAPC4, ANK2, ANKHD1, ANKRD11, ANKRD17, ANKRD50, ANKRD54, AP2M1, AP3D1, APBB2, APC, API5, APOL6, ARAF, ARFGAP1, ARFGEF1, ARFGEF2, ARHGAP12, ARHGAP17, ARHGAP21, ARHGAP23, ARHGAP24, ARHGAP29, ARHGAP31, ARHGAP32, ARHGAP39, ARHGEF10, ARHGEF11, ARHGEF12, ARHGEF2, ARHGEF26, ARHGEF28, ARHGEF40, ARID1A, ARID1B, ARID3A, ARID4A, ARID4B, ARID5B, ARMCX3, ASAP1, ASH1L, ASXL2, ATAD2, ATF2, ATF7, ATF7IP, ATG2B, ATG9A, ATL2, ATN1, ATP2B4, ATP7A, ATRX, ATXN1, ATXN2, ATXN2L, AXIN1, AXL, AZI2, BABAM1, BACH1, BAD, BAG3, BAG6, BAHD1, BANP, BAZ1A, BAZ1B, BAZ2A, BBX, BCL2L13, BCL6, BCL7C, BCL9, BCL9L, BCLAF1, BCR, BDP1, BICD2, BICRA, BIN1, BLOC1S3, BMP2K, BMS1, BNIP3L, BOD1L1, BOP1, BORA, BORCS6, BRAF, BRCA1, BRD1, BRD10, BRD2, BRD4, BRF1, BRPF1, BSDC1, BSG, BTN1A1, BUD13, C2CD5, C7orf25, CACTIN, CAD, CADPS2, CAMK2D, CAMSAP2, CANX, CAP1, CAPRIN2, CAPZB, CARMIL1, CARMIL2, CASC3, CAST, CAV1, CAVIN3, CBLL1, CBX5, CCAR2, CCDC6, CCDC61, CCDC86, CCDC9, CCDC9B, CCNF, CCNT1, CCNYL1, CCSER2, CD101, CD2AP, CDC23, CDC40, CDC42BPA, CDC42EP1, CDC42EP4, CDC7, CDK1, CDK11A, CDK11B, CDK12, CDK13, CELF1, CENPB, CENPU, CEP128, CEP170, CEP170B, CEP250, CEP350, CEP43, CEP57, CEP57L1, CEP68, CEP89, CERS2, CERT1, CETN2, CFL1, CHAF1A, CHAF1B, CHAMP1, CHD1, CHD2, CHD3, CHD4, CHD8, CHD9, CHERP, CHMP7, CHORDC1, CIC, CLASP1, CLGN, CLINT1, CLIP1, CLIP2, CLIP4, CLN6, CLPX, CLVS2, CMTR1, CNKSR2, CNOT1, CNOT12, CNOT2, CNOT4, COBLL1, COG4, COL6A3, COPB2, COPRS, COPS2, COPS7A, CPSF1, CRTC2, CRYBG1, CRYBG3, CSDE1, CSNK2B, CSPP1, CTDSPL2, CTNND1, CTPS1, CTPS2, CTTN, CUL3, CUL4B, CUL7, CUX1, CWC22, CWC25, CXXC1, DAB2, DAGLB, DAXX, DBN1, DBNL, DCAF10, DCAF11, DCAF12, DCAF5, DCAF8, DCK, DCLK1, DCP1B, DCP2, DCTPP1, DDA1, DDB2, DDX10, DDX20, DDX28, DDX3X, DDX41, DDX42, DDX46, DDX54, DEK, DENND4A, DENND4C, DEPDC5, DGCR8, DHX34, DIAPH1, DICER1, DIDO1, DKC1, DLC1, DLG5, DLGAP4, DNAJA1, DNAJC1, DNAJC2, DNAJC5, DNAJC6, DNM2, DNTTIP2, DOCK1, DOCK10, DOCK5, DOCK7, DPYSL3, DST, DTD1, DTNBP1, DYNC1I2, DYNC1LI1, DYNC1LI2, E2F4, E2F8, ECE1, EDC3, EDC4, EEF1A2, EEF1B2, EEF2, EEF2K, EEFSEC, EEIG1, EEPD1, EFHD2, EFNB2, EFTUD2, EGFR, EGLN1, EHBP1, EHMT2, EI24, EIF2AK4, EIF3A, EIF3B, EIF3CL, EIF3J, EIF3L, EIF4B, EIF4EBP1, EIF4EBP2, EIF4ENIF1, EIF4G1, EIF4H, EIF5B, ELAC2, ELK1, ELL, EMC1, EMD, EME1, EML1, EML4, ENC1, ENO3, EPB41L1, EPHA2, EPN2, EPPK1, EPRS1, EPS15L1, EPS8, ERBIN, ERCC5, ERCC6, ERCC6L, ERF, ERRFI1, ESF1, ESYT1, ESYT2, ETV1, ETV6, EVA1B, EXOC1, EYA4, FAM111A, FAM117A, FAM120A, FAM13A, FAM149B1, FAM169A, FAM177A1, FAM193A, FAM219A, FAM53B, FAN1, FANCC, FANCD2, FANCM, FAS, FASN, FBL, FBXO38, FCHO2, FERMT1, FGD1, FGD3, FGFR1, FHIP1B, FHOD1, FHOD3, FIP1L1, FKBP15, FKBP4, FKBP5, FLNA, FN1, FNBP1, FNBP4, FNTB, FOSL2, FOXC2, FOXP1, FOXP4, FRMD6, FRS2, FRYL, FTSJ3, FXR1, FYTTD1, GAB3, GABPA, GAK, GAPDH, GAPVD1, GATA6, GATAD2A, GATAD2B, GBF1, GCFC2, GEM, GEMIN4, GEN1, GFPT1, GIGYF2, GINS4, GIT2, GJA1, GLE1, GLI3, GMEB2, GNAT2, GNL1, GNL2, GOLGA3, GOLGA4, GOPC, GPALPP1, GPBP1, GPBP1L1, GPHN, GPN1, GPRASP2, GPRC5A, GPRIN1, GRAMD1B, GRIP1, GSDMC, GSE1, GSK3A, GTF2F1, GTF3C1, GTF3C4, GTPBP1, GTPBP4, GYS1, H1-4, H1-5, H2BC10, HACL1, HAUS6, HAUS7, HCFC1, HDAC2, HDGFL2, HDGFL3, HEATR1, HECTD1, HECW2, HERC2, HEXIM2, HIRIP3, HIVEP1, HIVEP2, HIVEP3, HLA-B, HLTF, HMCES, HMGA1, HMGXB4, HNRNPA1L2, HNRNPA3, HNRNPC, HNRNPD, HNRNPK, HNRNPL, HNRNPU, HNRNPUL2, HOMER3, HP1BP3, HPCA, HPS5, HSD17B4, HSF1, HSP90AA1, HSP90AB1, HSP90B1, HTATSF1, HTT, HUWE1, IBTK, IFI16, IFIH1, IGBP1, IGF2R, IK, ILF3, IMMT, IMPDH2, INCENP, INF2, ING5, INO80E, INPP5F, INTS1, INTS13, IPO11, IQCE, IQGAP3, IQSEC1, IRF2BP1, IRF2BP2, IRF2BPL, IRS1, IRS2, ISL2, ITGA5, ITPKA, ITPR1, ITPRID2, IWS1, JCAD, JMJD1C, JMJD6, JPH1, JPT1, JUND, KANK2, KAT6A, KAT7, KATNIP, KBTBD8, KCTD1, KCTD12, KDM2A, KDM3B, KDM5A, KHNYN, KHSRP, KIAA1217, KIAA1328, KIAA1671, KIDINS220, KIF13B, KIF1B, KIF20B, KIF22, KIF23, KIF24, KLC2, KLF12, KLF6, KLHL13, KMT2A, KMT2C, KMT2D, KMT2E, KNL1, KRCC1, KRI1, L3MBTL3, LARP1, LARP1B, LARP4, LARP4B, LARP7, LAS1L, LATS2, LEMD3, LEO1, LIG1, LIMA1, LIMCH1, LIMD1, LIN9, LMNA, LMO7, LPIN1, LPP, LRBA, LRCH1, LRPAP1, LRRC47, LRRC8A, LRRFIP1, LRRFIP2, LRSAM1, LSG1, LSM14A, LTV1, LUC7L2, LZTS2, MACF1, MADD, MAF1, MAGEB6, MAGOHB, MAP1A, MAP1B, MAP1S, MAP2, MAP2K2, MAP3K2, MAP3K20, MAP3K9, MAP7D1, MAP9, MAPRE2, MAPT, MARCKS, MARCKSL1, MARK3, MAST2, MAST3, MAST4, MAX, MBD1, MBD2, MBD6, MBOAT7, MCM2, MCM3, MCM3AP, MCM6, MCM7, MCMBP, MCRIP1, MDC1, MDFIC, MDM2, MECP2, MED1, MED13L, MED14, MED15, MEF2D, MEPCE, METTL16, METTL3, MFAP1, MGA, MGRN1, MIA3, MICAL1, MICAL3, MICALL1, MIDEAS, MIER1, MINDY3, MIOS, MITF, MKI67, MKLN1, MLLT1, MLPH, MORC2, MOV10, MPHOSPH8, MPRIP, MREG, MROH6, MRTFA, MRTFB, MRTO4, MSH6, MSL2, MT2A, MTCL1, MTDH, MTFR1L, MTM1, MTMR14, MTSS2, MYBBP1A, MYC, MYCBP2, MYH9, MYLK, MYO18A, MYO5A, MYO9A, MYO9B, MYPN, MYPOP, N4BP2, NAA10, NAA15, NAB2, NACA, NAP1L4, NASP, NAV3, NBAS, NBN, NCAPD3, NCAPG2, NCAPH, NCAPH2, NCKIPSD, NCOA2, NCOA3, NCOA6, NCOR1, NCOR2, NDC80, NDEL1, NDRG1, NDRG3, NECAP1, NECTIN2, NEDD4, NEDD4L, NEK1, NEK4, NELFA, NELFB, NES, NEXN, NF1, NFAT5, NFATC2, NFE2L2, NFIC, NFIX, NFKBIE, NHSL3, NIN, NIPBL, NKTR, NMT2, NOAZFP, NOL12, NOL4L, NOL9, NOLC1, NONO, NOP14, NOP2, NOP56, NOTCH2, NPAT, NPM1, NPM3, NR2C2, NR2E1, NR3C1, NR3C2, NRBP1, NRROS, NSD1, NSD3, NSFL1C, NSL1, NSMCE4A, NSUN2, NUCB1, NUCKS1, NUCLEOLIN, NUDC, NUDT9, NUMA1, NUMB, NUMBL, NUP188, NUP214, NUP35, NUP62, NUP98, OFD1, ORAI2, OSBP, OSBPL11, OSBPL1A, OSBPL8, OTUB1, OTUD4, OTUD7B, PABIR1, PABIR2, PACC1, PACS1, PACSIN3, PAF1, PAG1, PAK1, PAK1IP1, PAK4, PALLD, PALM2AKAP2, PANK4, PAPOLA, PARD3, PARN, PARP1, PARP4, PARVA, PATL1, PBRM1, PCBP1, PCDH9, PCF11, PCIF1, PCM1, PCNT, PCNX1, PCYT1A, PDAP1, PDE1B, PDE4A, PDLIM4, PDLIM5, PDPK1, PDS5B, PELO, PELP1, PEX14, PFKFB3, PGAM1, PGAM4, PGRMC1, PGRMC2, PHACTR2, PHAX, PHC1, PHC2, PHC3, PHF10, PHF12, PHF20, PHF21A, PHF23, PHF3, PHIP, PHLDB1, PHLPP2, PHRF1, PHTF2, PI4KB, PIP4K2B, PITPNM1, PJA1, PKD2, PKM, PKMYT1, PKN1, PLAUR, PLCB1, PLEC, PLEKHA3, PLEKHA4, PLEKHF2, PLEKHG2, PLEKHN1, PLEKHO2, PLIN3, PLRG1, PLXNA3, PML, PNISR, PNKP, PNN, PNPLA6, POGZ, POLE4, POLR1G, POLR2A, POLR2I, POM121C, POP1, POTEJ, POU2F1, POU2F2, PPAN, PPFIA1, PPFIBP1, PPIG, PPIP5K1, PPME1, PPP1R12A, PPP1R18, PPP1R2, PPP1R37, PPP1R3C, PPP1R7, PPP4R2, PPP4R3A, PPP4R4, PPP6R1, PPP6R3, PRCC, PRDM10, PRDM2, PRICKLE2, PRKAB2, PRKACG, PRKAR2B, PRKCE, PRKCI, PRKD1, PRKDC, PRKG1, PRMT3, PRP4K, PRPF40A, PRPSAP2, PRR12, PRR14L, PRR5L, PRRC2A, PRRC2B, PRRC2C, PRRX1, PSD3, PSEN1, PSEN2, PSIP1, PSMF1, PTDSS1, PTDSS2, PTGES3, PTK2, PTOV1, PTPN12, PTPN14, PTPN21, PTPN22, PTPN23, PUM1, PUM2, PWP1, PWWP2B, PXN, QSER1, R3HDM1, RAB10, RAB2B, RAB32, RAB3GAP1, RAB3IP, RABEP1, RABL6, RACGAP1, RAD23A, RAD23B, RAD50, RAD9A, RAF1, RAI1, RAI14, RALBP1, RALGAPA1, RALY, RANBP2, RANBP3, RANGAP1, RAPGEF6, RARA, RASAL2, RBBP6, RBL1, RBL2, RBM10, RBM14, RBM15, RBM17, RBM26, RBM5, RBM6, RC3H1, RCC2, REPS1, RETREG3, RFTN1, RFX1, RGPD6, RICTOR, RIF1, RIMS2, RIN1, RING1, RIOK2, RIPOR1, RMDN3, RNF113A, RNF2, RNF213, RNF214, RNF34, RO60, ROBO1, ROCK2, RPAP2, RPL21, RPL22L1, RPLP0, RPN1, RPRD2, RPS3A, RPS6, RPS6KA1, RPS6KA3, RPS6KA4, RPS6KA6, RPS6KB2, RPTOR, RRAGC, RRAS, RRBP1, RREB1, RRN3, RRP12, RRP15, RRP1B, RRP8, RSF1, RSRC2, RTCB, RTF2, RTN1, RTN4, RUNX2, RUSC2, RYBP, SAAL1, SACK1D, SAFB, SAFB2, SALL1, SAMD4B, SAP130, SAP30BP, SART1, SASH1, SCAF1, SCAF11, SCAMP4, SCD, SCRIB, SCYL1, SEC14L1, SEC16A, SEC22B, SECISBP2L, SENP3, SENP6, SEPTIN9, SERBP1, SERINC3, SETD2, SETX, SF3A3, SF3B1, SF3B2, SFSWAP, SGO2, SGPP1, SH2B3, SH2D4A, SH3BP5L, SH3KBP1, SH3RF1, SH3RF2, SHANK2, SHB, SHCBP1, SHROOM3, SIGLEC15, SIPA1L1, SIRT1, SLAIN2, SLBP, SLC20A1, SLC23A2, SLC38A1, SLC38A2, SLC39A10, SLC4A1AP, SLC4A2, SLC4A7, SLC60A2, SLC66A2, SLC6A15, SLC9A1, SLK, SLTM, SLX4, SMARCA2, SMARCA4, SMARCAD1, SMARCAL1, SMARCC1, SMARCC2, SMARCE1, SMC1A, SMC4, SMCR8, SMG1, SMG6, SMG8, SMN2, SMTN, SNAI2, SNAP29, SNAPC4, SND1, SNIP1, SNRPA1, SNTA1, SNTB2, SNX1, SNX16, SNX2, SNX21, SON, SOWAHC, SOX5, SP1, SP100, SP110, SPAG9, SPAST, SPATA31G1, SPATS2L, SPECC1, SPEG, SPEN, SPHK2, SPINDOC, SPRED1, SPRED2, SPTBN1, SQSTM1, SRBD1, SRCAP, SREK1IP1, SRGAP1, SRGAP2, SRP72, SRPK1, SRRM1, SRRM2, SRRT, SRSF1, SRSF10, SRSF2, SRSF4, SSB, SSH1, SSRP1, STAG1, STAG2, STAU2, STBD1, STIM1, STK10, STK11IP, STOML1, STRN, STRN4, STX7, SUB1, SUDS3, SUGP2, SUN2, SUPT6H, SUPT7L, SUV39H2, SVIL, SYAP1, SYMPK, SYNC, SYNCRIP, SYNE1, SYNJ1, SYNPO, SYNRG, SZRD1, SZT2, TAB1, TAB2, TAB3, TACC1, TACC2, TAF1, TAF15, TAF8, TAGLN3, TANC1, TANC2, TASOR, TASOR2, TBC1D10A, TBC1D10B, TBC1D25, TBC1D4, TBC1D5, TBC1D9B, TBCB, TBKBP1, TCEA1, TCEAL3, TCF12, TCF20, TCOF1, TDP1, TERF2, TEX2, TEX264, TFAM, TFPI2, TFPT, TGIF2LX, TGOLN2, THAP12, THBS1, THOC2, THRAP3, THUMPD1, TIAM1, TICRR, TIMM8A, TJP1, TJP2, TLE1, TLE3, TLE4, TLK1, TMEM106C, TMEM115, TMEM165, TMEM179B, TMEM259, TMEM44, TMF1, TMPO, TMSB4X, TMX1, TNC, TNFRSF10D, TNIP1, TNIP2, TNPO1, TNRC18, TNRC6A, TNRC6B, TNS1, TNS2, TOM1L1, TOP1, TOP2A, TOP2B, TOPBP1, TOPORS, TOX4, TP53, TP53BP1, TP53I13, TPD52L2, TPM1, TPM3, TPX2, TRA2A, TRA2B, TRAFD1, TRAPPC11, TRAPPC12, TRIM16, TRIM28, TRIM32, TRIM33, TRIM56, TRIO, TRIP10, TRIP11, TRIP12, TRMT2A, TRMT44, TRPS1, TSC2, TTC1, TTC28, TTF1, TTK, TTPAL, TUBB, TUBB4B, TUFM, TUT7, U2AF1, U2SURP, UBAP2L, UBE2C, UBE2O, UBE4B, UBLCP1, UBQLN1, UBR2, UBR4, UBR5, UBR7, UBXN1, UBXN2B, UCKL1, UIMC1, ULK1, UMODL1, UNG, UNK, USE1, USP10, USP15, USP20, USP24, USP32, USP34, USP42, USP47, USP5, USP7, USP8, USP9X, UTP11, UTP14A, UTP20, UTP3, UTRN, VCF1, VCPIP1, VEZF1, VIM, VIRMA, VPS26A, VPS4A, VPS50, VPS54, WASF2, WASHC2C, WASHC3, WASHC4, WBP11, WDFY3, WDHD1, WDR26, WDR3, WDR33, WDR55, WDR59, WDR62, WDR75, WIPF1, WIZ, WNK1, WRNIP1, WWC3, XAF1, XPC, XPO1, XRCC1, XRCC4, XRCC6, XRN2, YTHDC1, YTHDF1, YY1, ZBTB20, ZBTB21, ZBTB7A, ZC3H11A, ZC3H11B, ZC3H13, ZC3H14, ZC3H15, ZC3H18, ZC3H4, ZC3H7A, ZC3H7B, ZC3HAV1, ZC3HC1, ZDHHC5, ZEB1, ZEB2, ZFAND5, ZFP36L1, ZFP36L2, ZFYVE16, ZFYVE26, ZGRF1, ZMYM4, ZMYND8, ZNF106, ZNF185, ZNF263, ZNF280C, ZNF316, ZNF318, ZNF326, ZNF358, ZNF428, ZNF462, ZNF503, ZNF579, ZNF592, ZNF687, ZNF689, ZNF787, ZNF800, ZNF808, ZNHIT6, ZNRF2, ZRANB2, ZYX
